Paper: PMC5412029
Source: Rummagene, which extracts columns of genes from supplementary tables. Genes are given as human symbols even where the study used another organism, and not in the table's order.

Column: 12864_2017_3730_MOESM2_ESM.xlsx-Ampliseq-PrimerInfo-order201306-GeneSymbol; 12864_2017_3730_MOESM1_ESM.xlsx-MPS-reporter-pathway-associatio-Label
Caption: files do not match the corresponding captions. Please see the correct Additional files 1, **2**  AmpliSeq identifiers and primer pairs of reporter genes. (XLSX 84 kb)
Genes (917): PDX1, NQO1, CST3, AVP, PAX3, HNF4A, CYP27A1, HIF1A, LRRK2, TGFBR1, ABCC11, IL16, CYBA, PGR, FLT4, GGT1, CPB2, NOTCH2, CFTR, LGALS3, CCR6, GFAP, RETN, BIRC5, ING1, CYP17A1, NEUROG1, IL18, HLA-G, CCND1, EOLA1, CASP9, HSPA4, NPPB, GADD45A, CCL20, CCL11, IGFBP2, IL5, SLC2A3, S100A8, TNFRSF11B, GSN, CDKN2B, MLH1, KLRK1, MDM2, MMP13, LPAR1, RXRB, STX11, CD82, CDK1, AMACR, XDH, SOX9, ILK, ID2, IL11, BHLHE40, TNFRSF6B, MYLK, KRT7, BNIP3, CLDN4, GATA1, KL, EPO, CHEK2, JAG1, APOE, TACR2, CCL21, PTK2, TP73, NPY, IL6ST, CD44, GPD2, IL1A, KLF6, NR3C2, FGF2, EBAG9, SLC5A5, VEGFC, TYR, PLAUR, OGG1, TCF7L2, FOXP3, TNFSF13, TNFSF11, SMARCB1, TLR9, TWIST1, MMP7, DAPK1, NPHS1, GH1, ANGPT1, LDLR, DMBT1, USF1, PON1, PIK3CA, BMP2, TTN, CYP4A11, MUSK, IL24, HEY1, NFKB1, APOH, SNCA, ALPL, PFKFB4, CTNND1, REN, KITLG, F3, PTPN1, COX5A, MGMT, STAT6, NHERF2, ITGAM, MMP1, TNFRSF11A, HLA-DQA1, MSH2, SLC6A3, CDC42, AICDA, AKT2, BMPR2, FMR1, NOS2, PLA2G4A, BDNF, CLDN7, FGFR1, FGF8, FOXO1, FASLG, HAMP, PMP22, F7, IFNG, MGST1, ANXA2, AKT3, COL7A1, FGF7, CAT, ERBB4, CCR4, CCN1, COMT, EDNRA, GALNT5, CXCL2, CD33, PECAM1, DRD3, CYP2E1, TYMS, CEBPA, SPP1, PRKCG, GHR, BRCA1, NOS1, VWF, TGFBR2, AKT1, ANXA1, RELA, S100A7, ENPP1, ENO2, IGF1R, PRKDC, ALOX15, FABP4, NR3C1, MYH7, MBL2, MKI67, CCL5, CYP1A1, GATA3, DTNBP1, CD209, BCL2, BIRC3, PRNP, CD38, FGF1, ATF3, SERPINF1, CD274, DAOA, TRPV4, MMP19, MCL1, PAX6, PTGER4, F8, PTHLH, IL4R, CCN2, ESR2, PTCH1, SOCS3, KCNQ1, CAMP, SELP, FCGR3A, RECK, NGF, F5, F2R, ADA, PDCD1, COL11A2, GPT, ANG, HRAS, L1CAM, FAS, FGF23, LTA, EWSR1, LAMC2, BCL2L11, AGTR2, GZMB, DDR1, MTOR, NAT2, FGA, BACE1, AGTR1, RHOA, CD83, SMAD3, ITGA4, EZR, ADAM17, WNT2B, ITGA6, MAPK1, DPP4, HSF1, TRPV1, EZH2, GSTT1, ACHE, ABCA1, DNMT1, PLAT, GSR, NOS3, EFNB2, PIK3C3, TRAF6, FHIT, F2, LEP, TGFBI, HEY2, PIK3CG, CEACAM1, PDGFB, AQP4, CAV1, RTN4, SLC27A4, PINK1, ZAP70, PTGS1, BCR, APOA5, PDGFRA, PTH, VDR, VEGFB, UGT1A1, PRKCE, DCN, ATP7B, COL18A1, RUNX2, CDK4, APEX1, RAC1, DKK1, S100A4, PSEN1, FLT1, CASP3, ACE, PRDX1, MSLN, ITGB3, MYCN, MME, MUC1, CNR1, CDH13, IRF1, CLDN1, EDN1, IGF2, CACNA1A, BTRC, PTTG1, EDNRB, ITGA2, RTP3, MT2A, TOP2A, KCNH2, RARG, CHEK1, AXIN2, COL3A1, TP63, SLIT2, AR, COL1A2, IKBKE, ENG, AGT, CTLA4, SMURF1, MAPK3, NPM1, CXCL12, CREB1, PCNA, TGFB3, SIRT1, TLR3, WWOX, IL31, TSLP, SELL, HK2, CDH1, DRD1, TLR4, CDKN1B, CYP2D6, CXCL1, SGK1, COL1A1, TIMP1, CRP, CDKN2A, EGR1, PTGES, SREBF1, SERPINB5, NFE2L2, E2F1, TNFRSF10A, TARDBP, CXCL8, CCND3, MTR, IL13, TNFRSF1B, PIK3R1, ELAVL1, HMGA2, PRKCD, BRCA2, CBS, LIF, NOTCH1, DYSF, PDGFA, CD28, NEUROD1, RHO, SLPI, PTP4A3, PTPN22, BCL2L1, CHGA, NRAS, CCS, RARA, CYP2A6, BIRC7, CHUK, LPA, CD4, FBN1, MEN1, NOTCH4, FOXA2, ABCC2, WNT5A, CDKN1A, CASP8, IKBKB, VEGFD, CYP2C9, RNASEL, NF2, S100A9, CCNB1, MAPT, PTEN, TNFRSF1A, CD80, NFATC1, DIABLO, ADK, SRC, CD40, UCHL1, IL3, UBQLN2, CTTN, SDC1, TSC1, KLK6, NRG1, ADIPOQ, ALOX5, PRKCB, FOXP1, POSTN, CCL18, CXCL13, SOX10, CHRNA4, JUNB, FABP1, PARP1, ACE2, CCR7, BMP7, CX3CR1, ERBB2, LCN2, GCG, FGFR3, CEACAM5, CA9, JUN, F2RL1, NOD2, MAPK14, DDB2, ABCG2, CCL2, COL2A1, ERG, RET, PRKAA1, IL17A, PHOX2A, XIAP, ADORA1, BCHE, BAX, GSTA3, CCL17, ADM, TFAP2A, TFF1, IFNB1, PARK7, MET, GSTP1, GABBR2, RARB, MAPK8, ADRB2, KDR, HTR2A, IFNA2, MECP2, SHBG, BMP4, CDH3, PEPD, DDIT3, WNT1, SYNGR1, MMP14, CYP7B1, PDPN, DLL1, BID, SERPINB3, SLC9A1, CDH5, CASR, NR1H4, ALK, IL1R2, KLF4, BDKRB2, REG4, ABCB1, GAST, IGFBP1, BIRC2, EMP1, CD36, CETP, CD14, POMC, KNG1, IL12B, TFPI, INSR, BBC3, AREG, ANGPTL4, SOD1, RASSF5, SSTR2, DMD, HNF1B, CCN4, CD55, MBP, SLC6A4, ETV6, AURKB, ITGA3, SCARB1, SCGB1A1, FOS, CYP2B6, HDAC1, MAP2K3, HPSE, HNF1A, MMP9, RB1, VCAN, KRT20, PDYN, APOA1, SELE, SFRP1, CSF1, PRL, ERCC1, DPYD, KRAS, PPP3CA, PCSK5, CNR2, RUNX1, EIF2AK2, ANGPT2, EGF, GDNF, ITGB1, PYCARD, TACR1, ACSL3, ESR1, STAT5A, IDO1, ATM, ESAM, HLA-DRB1, ETV4, VHL, ALDH1A1, OPRM1, VEGFA, FOXO3, RCAN1, NCAM1, TP53, KRT19, CASP1, CRYAB, ICAM1, HES1, IL1RN, GALNT3, PPP1R1B, CADM1, CA2, MVP, IL1B, APAF1, ATRX, CD163, GSTM1, ADORA2A, EP300, CYP1A2, STAT1, ST14, CTSS, MUC16, ITGB2, PDCD6, INS, TGFB1, WRN, TUBB2A, HSD11B2, IL6, PTPN11, TNNT2, TIMP3, BAK1, HP, IL15, MX1, HGF, SOX2, PPARGC1A, KRT5, AHR, IL4, NRP1, POLG, IRS1, ACAA1, LRG1, SKP2, AKR1B1, OSM, S100B, SPOCK1, NR1H3, ARX, EPHA2, HBEGF, IGF2BP3, CDC45, HTT, HMOX1, KIT, NME1, UCP1, CDKN1C, TGM2, IRAK1, BCL6, SMAD4, TNFSF10, MDK, KMT2A, SP1, SFTPD, PTPRC, HFE, ACOX1, IL2, RBL2, GLI1, PCK2, PTH1R, SCN5A, RBP4, ATF6, POU5F1, IL6R, PRKN, MUC4, HMMR, TIAM1, JAK2, RNF2, CDH2, GRN, CP, PTPRA, ITGAV, HBB, NF1, PTK2B, RASSF1, PROM1, SNCG, IL2RA, NGFR, PTX3, ACVR1, BMI1, INHBA, ADAMTS13, GAD1, ITGA1, EPOR, CDX2, IRS2, KLK3, MICA, THBS1, CD40LG, PRKCA, IFITM1, NPPA, HLA-DPB1, CCR5, TERT, ELN, TAC1, PML, TSC2, DUSP1, CAV3, PAK1, CAV2, TEK, GPX1, PRTN3, SERPINE1, ALAD, TGFB2, NTRK1, OCLN, ABL1, FZD1, OXT, NES, ITGA5, CD34, NTRK2, IL23A, STAT3, THBD, PPARA, CFH, ATP2A2, CYP19A1, ETS1, RXRG, PRKCZ, CXADR, NAMPT, TGFA, CCKBR, EPHX1, ABCC1, CXCL10, TTPA, SST, CHI3L1, PROC, TNFRSF8, PRF1, WT1, ERCC2, COPS5, MTA1, IL10, NFKBIA, CCL3, FGFR2, CCL22, GPX3, DNAJA1, SFN, HTRA1, CCR1, IL7, BRAF, CALCA, SOD2, CXCL16, HMGB1, CREBBP, CSF3, ZEB1, TFPI2, GSK3B, CLDN3, VIP, CYP1B1, TLR2, ID1, FLT3, SDHAF1, SLC4A1, RFC1, MMP2, TBK1, UMPS, TYMP, TTR, CD9, CX3CL1, AGER, RAF1, EGFR, AMH, PPARG, HTR1A, PLA2G7, ITGB4, UBE2N, AHCYL2, NCOA3, NBN, GREM1, TNF, GDF15, STS, CSF2, TPO, WNT6, HSPA1A, SERPINB1, ERCC6, JUP, MTHFR, APC, EPCAM, SLC11A1, CHRM2, CCHCR1, CFLAR, THPO, ARNT, LRP5, CHRNA7, HLA-C, FBP1, TFAP2C, LPIN1, SERP1, ALDH2, NKX2-1, STK11, AURKA, TRAF2, KRT14, TNNI3, MST1R, TMPRSS2, VCAM1, SYK, FSCN1, ACOT1, MT1A, TSHR, SAA1, SERPINC1, DMPK, IGF1, CEBPB, IL12A, GJB1, RHOC, TNFSF13B, LEPR, PDGFRB, MYD88, SCGB2A2, KISS1, MUC2, RXRA, MAP2K1, UCP2, LYZ, FGF21, RPS6KB1, NTF3, CD86, PLK1, AQP1, GHRL, ERBB3, IFNA1, MPO, COL17A1, CD81, PTN, SHH, HPS4, IKBKG, TXN, PTGS2, PIN1, CXCR1, DISC1, DEFB4A, DSG3, BDKRB1, CCNE1, IL1R1, CXCR4, INSIG2, PLAU, MMP3, TNFRSF10B, SNAI1, NOX1, FOXM1, BBS7, FOSB, RUNX3, TYK2, DNMT3B, MITF, EPAS1, LPL, DRD2, GJA1
